Paper: PMC9403764
Gene lists read by software from the paper's tables and supplementary files (Rummagene). Names were converted to human gene symbols, whatever the organism studied; row order is not kept.

Column: fneur-13-894289.nxml--Unnamed_0; Table_1.XLSX-co-DEGs-Unnamed_0
Caption: were applied to identify the top five miRNAs targeting each co-DEG for STEMI-related IS (**Table 2**)  GO functional and KEGG pathway analysis of the predicted miRNAs targeting co-DEGsARG1MMP9CA4CRISPLD2S100A12GZMK
Genes (6): ARG1, CA4, CRISPLD2, GZMK, MMP9, S100A12

Column: Table_1.XLSX-GSE60993-Unnamed_0
Caption: in GSE60993 and 29 DEGs (12 upregulated and 17 downregulated) in GSE16561 (Figures 1A,B, **Supplementary Table 1**)  An Excel spreadsheet listing DEGs of STEMI and IS and co-DEGs  Click here for additional data file
Genes (184): ABHD5, ACOX1, ACSL1, ADA, ADGRE3, ADGRG1, ADGRG3, ADGRG5, ALOX5AP, ANPEP, APAF1, APMAP, AQP9, ARG1, B4GALT5, BCL3, BEST1, BIN1, BMX, BOLA2, BPI, BST1, C5AR1, CA4, CAMP, CD3D, CD52, CD55, CD58, CD8A, CD93, CDA, CDC25B, CDK5R1, CEACAM4, CEBPD, CHST13, CHST15, CKAP4, CLC, CLEC4D, CLEC4E, CMTM2, CPD, CR1, CREB5, CRISPLD2, CSTA, CXCL16, CYP4F3, CYSTM1, DUSP1, DYSF, ECHDC3, EOMES, F5, FBXL13, FKBP5, FLT3LG, FOS, FPR1, FPR2, FRAT1, GAB2, GCA, GIMAP5, GNLY, GPAT3, GZMA, GZMH, GZMK, GZMM, H2AC18, H2BC21, H4C8, HAL, HECW2, HIP1, HMGB2, HSDL2, HYCC2, IFRD1, IL18R1, IL18RAP, IL1R2, IL2RB, IRAK3, IRS2, ITGB7, ITM2A, KCNJ15, KIAA0319L, KLRB1, KLRG1, KRT23, LAT, LBR, LILRA2, LMNB1, LRG1, LTB4R, MANSC1, MATK, MBOAT7, MCEMP1, MEGF9, MGAM, MME, MMP25, MMP9, MTARC1, MXD1, NAMPT, NCALD, NCF1, NCF4, NDST1, NFIL3, NKG7, NLRP12, NQO2, NRBF2, OLIG2, OPLAH, PADI4, PANX2, PDLIM7, PEAK3, PELI1, PFKFB3, PGLYRP1, PHC2, PLAUR, PLEKHF1, PROK2, PYGL, PYHIN1, QPCT, RAB27A, RBP7, REPS2, RESF1, RGL4, RGS2, RNF149, ROPN1L, RRAGD, RTN3, RUBCNL, S100A12, S1PR5, SAP30, SBK1, SDCBP, SIGLEC5, SIPA1L2, SLC11A1, SLC22A15, SLC22A4, SLC26A8, SLC37A3, SLC40A1, SLC49A4, ST6GALNAC2, STK17B, STX3, SULF2, SULT1A2, TCN1, TGM3, TLR2, TLR4, TM6SF1, TMEM121B, TMEM71, TMEM91, TP53I11, TREM1, TSEN34, USP10, VNN2, WLS, ZAP70, ZDHHC18

Column: Table_1.XLSX-GSE16561-Unnamed_0
Genes (27): AKAP7, APOBEC3A, ARG1, CA4, CCR7, CD6, CD79A, CD79B, CRISPLD2, FCGR3B, GRAP, GZMK, HLA-DQB1, ID3, IL7R, ITK, LEF1, LY96, MAL, MMP9, NELL2, ORM1, PASK, S100A12, TMEM204, TNFRSF25, VPREB3
